Paper: PMC7417480
Source: Rummagene, which extracts columns of genes from supplementary tables. Genes are given as human symbols even where the study used another organism, and not in the table's order.

Column: Table_1.XLSX-Sheet1-Gene_Name
Caption: to GFP-BAG5, 43 bound to GFP-BAG5DARA, and 66 bound to both (Figure 1A and **Supplementary Table S1**)  Click here for additional data file
Genes (256): RPS3A, ATP5PO, LGALS1, MLF2, ATXN2L, HSPA1A, H4C1, RPLP2, HSPA2, DARS1, CAPZA2, CLTC, G6PD, UGDH, SLC25A6, DNPEP, TUBB6, TFRC, SERBP1, ACTB, RPS17, CANX, DNAJB4, KRT16, YBX1, FN3KRP, MIF, MAGEC1, TUBB, HSPA4, PPP2R1A, HDLBP, LANCL2, GSTM3, KRT5, CPOX, ENO1, LMNA, UCHL1, SNRNP200, EFTUD2, HSPBP1, PSMD2, RPL12, HNRNPK, DPYSL3, RAN, TUFM, PTBP1, SQSTM1, ISOC2, RPS8, PRKDC, CDC5L, CCT4, RAI14, TNS3, SEC16A, NUFIP2, PCMT1, RPL38, HSPD1, PRRC2C, ISG15, TACC3, RPL4, EPRS1, DNAJC7, SF1, RPL7A, RPL3, SLC25A3, CFL1, IDH3B, CD44, MAP1B, PABPC1, H4C2, ATP5F1B, G3BP1, ARF3, COPA, RPS18, PKM, RBBP7, RPL7, MYO1C, RPL23A, STIM2, SDHB, GMPS, PLEC, KRT14, AHNAK, FASN, CNBP, ANKHD1, TUBA1C, DNAJA2, TMPO, RPL23, XRCC5, UBE2L6, HDAC2, BAG5, VAPA, PHGDH, SLC3A2, SLC25A13, CCT2, PRDX1, FLNA, TCOF1, TBL1XR1, PHB2, NUP155, LRRC59, GAPDH, DOCK7, PPIA, COPB1, EIF4A1, WDR62, TGFBI, HNRNPH1, ANKRD28, POLR2B, RPS12, GART, PCBP2, PFKP, TPM3, RNF213, DNAJB1, RPS2, NME2, RPL6, CCT5, MAP4, MYH14, HSPA5, RPL13, HSPA8, CAPRIN1, ANXA2, ARHGEF2, TUBB3, NAMPT, PRPS2, PHB1, RPS15A, SDHA, KRT6C, HJURP, LUZP1, PRPF19, FHL2, MCM3, COASY, TUBB4B, RPS3, SNW1, RPS4X, KHSRP, DHX15, CCT3, WARS1, EDC4, KYNU, RARS1, H4C3, CAMK2D, NUCLEOLIN, VDAC1, PSME3, FARSB, EEF1A1, PRPF8, DDX3X, B3GALT6, COL8A1, PCBP1, EEF2, ZNF318, BAG2, RPS10, COL6A3, RACK1, PFN2, HSP90AB1, DPYSL2, TXNRD1, CSRP2, NCOR2, KRT2, FOXK1, MPRIP, ATP5F1A, RCC2, CAPZB, RUVBL2, CNOT1, MAP1A, HNRNPU, RPN1, RTRAF, CCT6A, PDLIM7, BAG3, GSR, IMMT, RTN4, MYL12B, LIMCH1, DNAJB6, HNRNPM, GFPT1, RPS19, STUB1, MYO1B, KRT10, EEF1G, CKAP4, DDX5, CAPZA1, MYH10, SERPINH1, KPNB1, VIM, BUB3, RAB7A, YWHAZ, KRT1, MYL6B, MYL6, HSPH1, TCP1, FSCN1, RPS16, TPM4, HSPA9, HNRNPA1, AHR, CCT8, TXN, TPM1, TANC1, KRT9, RPL9, DNAJC13, PSME1, TAGLN2, ANXA1, PRDX6, CRYBG3, CNOT12
